Paper: PMC3644282 (part 4 of 13)
Gene lists read by software from the paper's tables and supplementary files (Rummagene). Names were converted to human gene symbols, whatever the organism studied; row order is not kept.

Column: 1471-2164-14-110-S3.xls-Contextual_Gene_Set_Ref_Can-Unnamed_75
Caption: to immune systems, as the 10 most statistically significant annotations are listed in Table **3**  Additional file 3supplementary_data.xls, 3406K  Click here for file
Genes (80): ABCA12, ADGRG2, AIFM2, BAALC, BOD1L2, BTBD3, CALCB, CASP4, CDKN2A, CERT1, CHD2, CLEC4M, CPNE5, CYP2C8, DDX4, DMTN, DNTTIP2, DYNLL1, ECEL1, EDEM3, EFCAB11, EFNA3, EPHB3, ERBIN, GALNT12, GNB5, GPR62, H3-3B, HMGB1, JPH3, KCNJ2, KCNK1, KCNN4, KIF15, KLK5, LILRB5, LMO2, MORF4L1, NELL1, NINJ1, OR2A14, OR2T2, OR4C46, PCDH15, PDE4B, PLAAT5, PLXNA2, PPIL3, PRM1, PRUNE2, PRX, RABL3, RFK, RHOBTB2, RHOH, RND1, RPS25, SAA4, SCIN, SKIC8, SLC10A1, SLC26A6, SNX1, SPRY3, SREK1, STAT5A, SYCP1, TAF6L, TLX1, TNPO1, TREML1, TRIM4, TRPM8, TSN, TUBA4B, UBAP2L, UPK1B, VPS41, ZAP70, ZNF584

Column: 1471-2164-14-110-S3.xls-Contextual_Gene_Set_Ref_Can-Unnamed_76
Caption: to immune systems, as the 10 most statistically significant annotations are listed in Table **3**  Additional file 3supplementary_data.xls, 3406K  Click here for file
Genes (86): ABLIM1, ACTR2, ARMCX3, ASL, ATP1B1, BACH1, BNIP3L, BRWD3, CAP2, CCNA2, CHRNA10, COL13A1, COL7A1, COLGALT2, COX16, CPN2, CPNE5, CPO, DDX3X, DLG1, DUX1, EMP3, FAT4, FBXO25, FHL1, FOXA1, FRMPD2, G2E3, GRID1, GYS1, HDAC11, HMGB1, HNRNPM, HOXD1, HSPA13, IGF2BP1, JDP2, KCNN1, KLK11, KLRF1, KRTAP9-3, KRTCAP3, LIM2, LIMA1, MAFG, MAGEA3, MPP1, NLRP10, NPFFR2, NR1I2, NTAN1, ODR4, OR5T2, PBOV1, PDCL2, PHKA1, PIGL, PLAAT3, PRKCZ, PSAP, PTBP2, RASL11B, RBBP6, RIT2, RPS23, RRM1, SCG5, SDR9C7, SESTD1, SIAH1, SLC25A31, SLC9D1, SPHK1, SURF6, TLE5, TMEM59L, TRAF5, TXK, VGLL3, VPS16, ZNF19, ZNF234, ZNF419, ZNF532, ZNF580, ZNF91

Column: 1471-2164-14-110-S3.xls-Contextual_Gene_Set_Ref_Can-Unnamed_77
Caption: to immune systems, as the 10 most statistically significant annotations are listed in Table **3**  Additional file 3supplementary_data.xls, 3406K  Click here for file
Genes (91): ADD1, ALLC, APOBEC3F, APOL3, ARHGAP25, ASB7, ATP5PD, ATP9B, BCL7B, C9orf43, CALR, CHRM4, CLEC4D, CORO6, CUL1, CYP7B1, DCPH1, DDIT4L, DGCR2, DNTTIP2, DUSP7, EI24, EPS8, FAM194C, FANCA, FSIP1, GCLM, GZMB, H2AZ1, HIPK2, HNRNPU, HOOK1, HOXC13, HSD17B11, ING3, ISL2, LACRT, LMAN1L, LOXL2, LPAR4, LRG1, LSM8, LTBP4, MFSD12, MRPS18C, MRRF, MTCH2, NEURL1, NEUROD6, NMUR2, NPBWR1, NPPA, NT5C3A, OR4C46, OR5P3, PCBP3, PEMT, PGAP6, PHF8, PITPNC1, PKMYT1, PLEKHA6, PLOD3, PMEPA1, PML, PMP22, PTH, PTPN1, QDPR, RAB3A, RNPEP, RPL34, RRAS, RUVBL1, RXFP1, SCRN1, SERPINE2, SH3GL1, SH3GL3, SLC15A3, SLC66A3, SLCO2A1, ST3GAL6, TFAP2A, TICAM1, TREH, TSN, VPS41, ZAP70, ZIC4, ZNF547

Column: 1471-2164-14-110-S3.xls-Contextual_Gene_Set_Ref_Can-Unnamed_78
Caption: to immune systems, as the 10 most statistically significant annotations are listed in Table **3**  Additional file 3supplementary_data.xls, 3406K  Click here for file
Genes (95): ALDH1L2, ARL3, ASXL2, ATP2B2, BCAR1, BCL10, BTG2, CACNA2D2, CBFA2T2, CBFB, CBX6, CBX7, CCDC186, CEP43, CGN, CHL1, CLSPN, CNTN2, COMMD8, COXFA4L3, CRH, CSN2, DNM1, DTWD1, ECE2, ENTPD5, EPOR, EPPIN, ERBB2, ETS1, FGD1, FGL2, FKBP9, FOXA1, FOXI1, GAL3ST1, GALP, GARIN1B, GIMAP5, GPR143, HIVEP2, HTR5A, IER3IP1, IL10, ITGA5, KIF20A, LIN37, LRP2, MAP1LC3B, MEGF8, MELTF, MFNG, MIER2, MTMR12, NAV3, NDST1, NSUN2, ODR4, OR10AD1, ORMDL2, P2RY4, PARP11, PGLYRP2, PHF6, PLA2G10, PLEKHA6, PMAIP1, POU5F1, RPGRIP1, RPL21, RPS17, RTF2, SCGB1C1, SECISBP2, SERPINB1, SH3PXD2A, SLC35D4, SNRK, SOX11, ST3GAL6, TENM4, TMEM259, TMUB1, TOR1B, TPCN1, TSPAN5, TUBA1C, TUBB, TWIST2, UGT2B15, WDR47, XAGE5, YME1L1, ZNF346, ZNF526

Column: 1471-2164-14-110-S3.xls-Contextual_Gene_Set_Ref_Can-Unnamed_79
Caption: to immune systems, as the 10 most statistically significant annotations are listed in Table **3**  Additional file 3supplementary_data.xls, 3406K  Click here for file
Genes (82): ACOT7, ACP3, ADAM19, ANGPT4, ANGPTL6, ANKRD23, AP1S3, ARHGAP15, ATAD2, ATG5, ATP6V0C, BOD1L1, CACNB3, CCDC22, CCDC88A, CDCA8, CFAP45, CIAO2B, CLEC14A, CPS1, CUL5, CXorf38, CYP4A11, CYP4Z1, DEF6, DHRS2, DNTTIP2, DOK2, DPF3, DUSP16, ENTPD2, FBXO30, FSCN3, HBZ, HNF1A, HRAS, IFT81, INIP, ITGA4, LYPD3, MAPK10, MBIP, MORC1, MTMR2, NDN, NEUROD2, NME4, NME9, NUP37, OR2A7, OR2T2, P2RX7, PAFAH2, PDE8A, PKMYT1, PLA2G4A, PLEKHA4, POMT2, R3HDML, RAB10, RANGRF, RLIM, RPL18, RPS20, SGK3, SI, SLC10A4, SLC37A4, SMC3, SRSF1, SSR4, ST6GALNAC1, TEX35, TRMT10C, TUBB6, UTP6, VILL, WNK1, WNT10B, ZBTB12, ZNF385B, ZNF587

Column: 1471-2164-14-110-S3.xls-Contextual_Gene_Set_Ref_Can-Unnamed_80
Caption: to immune systems, as the 10 most statistically significant annotations are listed in Table **3**  Additional file 3supplementary_data.xls, 3406K  Click here for file
Genes (87): ADGRL1, ADHFE1, AGXT2, ALPI, ARF6, ARHGAP25, AZU1, B4GALT5, BCL7A, BCO2, BTBD3, CCDC22, CCNB3, CCNE1, CDC42EP1, CDK2AP1, CLCA4, CREM, DFFA, DNAJB8, EDEM3, EMCN, FANCA, FBXL7, FZD3, GATA5, GDF10, GJA5, GREM1, GZMB, HOXD12, HR, IL1A, IMPACT, IRF8, JPT2, KANK2, KIF15, LMO2, MARK2, MMP13, MOGS, MORF4L1, MPV17L2, MRPL51, MSH4, MUC16, NCKIPSD, NFYC, NHERF1, NLN, NT5M, NUB1, PCTP, PILRA, PILRB, PPM1F, PPP1R3F, PRDX3, RAB11FIP4, RAD50, RBM39, RCN3, RELB, RPL22, RUNDC3A, SC5D, SDC3, SESN3, SLC2A12, SMIM3, SPCS1, SPCS3, SSTR2, SYNJ2, TASOR2, TGM7, TRMT10C, TSPAN3, TSPAN9, TXNDC15, TXNIP, UBE2C, VPS26A, WWC1, ZNF382, ZNF600

Column: 1471-2164-14-110-S3.xls-Contextual_Gene_Set_Ref_Can-Unnamed_81
Caption: to immune systems, as the 10 most statistically significant annotations are listed in Table **3**  Additional file 3supplementary_data.xls, 3406K  Click here for file
Genes (83): ACRBP, AEBP1, ATP1A1, B3GALT6, CADM3, CAPZA3, CD9, CHST9, CNIH3, COX16, CRTAM, DLX3, EFNB2, EIF4B, ELAC2, EN2, ERVW-1, EYA2, FAU, FBP2, GATB, GFPT2, GPM6B, HDAC11, HMGB1, HOXC13, HRH1, HSD17B8, HTRA3, IL26, ITGB3BP, JKAMP, KCNAB2, KCNJ1, KIF20A, KLK9, LARP7, LRP1, LSS, MDM2, MOGAT1, MTDH, MTF2, MYO9A, NDUFA3, NEDD8, NES, NOC3L, ODR4, OR51A7, OR5T3, P4HA2, PC, PDE7A, PMAIP1, PMCH, PPFIA1, PRKCA, PRNP, PROX1, PRR4, RAI1, RASSF4, RGS4, RNF38, RPL36, SAMD9, SCD, SELE, SLC25A5, SLC35F5, SLC38A5, SPNS1, SRSF3, STIP1, TIRAP, TLE4, TLE6, TMEM120A, TRUB1, TSN, VPS13B, ZER1

Column: 1471-2164-14-110-S3.xls-Contextual_Gene_Set_Ref_Can-Unnamed_82
Caption: to immune systems, as the 10 most statistically significant annotations are listed in Table **3**  Additional file 3supplementary_data.xls, 3406K  Click here for file
Genes (91): AARS1, AASDHPPT, ANKRD11, ANKS1B, ARHGAP6, ARL11, ATG16L1, ATP5F1A, AVPR1B, CARD9, CCR8, CDH26, CENPH, CEP44, CHI3L1, CHST15, CPNE1, CREG2, DDIT3, DEPDC1, EIF4G2, FAM9C, FBXO2, FGD3, FOSL1, FTCD, FUT3, GCLM, GOLIM4, GRPEL2, H2AC18, HAPSTR1, HBS1L, HMGB3, ID4, ISL2, IVL, KCNJ2, KCNN1, KCNT1, KLRG1, KRTAP4-12, LMO2, LOXL3, LRRN2, LSM5, MICA, MOB1B, MR1, NAP1L1, NEUROG1, NHERF2, NOS1, ODR4, OR10H2, P2RY4, PGF, PLEKHA4, PLEKHF2, PMVK, PRSS16, PSMB3, RGS17, RXFP1, RYR2, SF3A2, SFXN2, SH3BP1, SLC14A2, SLC16A5, SLC28A2, SLCO1B1, SNAI2, SORBS1, SPINT2, STARD3NL, TCEAL1, TF, THAP4, TNFAIP3, TNFRSF4, TPCN2, U2AF1, UTF1, VBP1, XRCC6, ZAP70, ZFP82, ZFYVE27, ZNF175, ZNF280A

Column: 1471-2164-14-110-S3.xls-Contextual_Gene_Set_Ref_Can-Unnamed_83
Caption: to immune systems, as the 10 most statistically significant annotations are listed in Table **3**  Additional file 3supplementary_data.xls, 3406K  Click here for file
Genes (84): ADPRM, ANKRD23, B4GALNT2, BCCIP, BTG1, C9, CALN1, CCR4, CDH10, CLEC4D, DEF6, DEFA6, DLGAP2, EIF5B, ELMO3, EPM2AIP1, EPPIN, FERMT3, FGD1, GDPD2, GJB2, GLIPR2, GPR68, H4C2, HDAC9, HMGN2, IL13, KAZALD1, KIF20A, KIN, LGMN, LIPA, LMO2, LRRK2, MCAM, MCFD2, MLPH, MNT, MRPS10, MTCH2, MTDH, MUC19, NDE1, NSMF, NUB1, OPN1LW, P2RY4, PGR, PHPT1, PIGR, PMP2, PNRC2, PPIL6, PPP3CC, PROX1, PSTK, PTGR3, RAG1, RHOH, S100A14, SI, SLC12A7, SLC16A14, SLC25A11, SLCO5A1, ST3GAL6, ST6GAL2, STK33, TCF15, TOR1AIP2, TRIM2, TRMT10C, TRUB1, TSN, TTC33, TUBA4A, TXNDC15, VCL, WIPF2, WSB2, ZAP70, ZKSCAN7, ZNF425, ZNF529

Column: 1471-2164-14-110-S3.xls-Contextual_Gene_Set_Ref_Can-Unnamed_84
Caption: to immune systems, as the 10 most statistically significant annotations are listed in Table **3**  Additional file 3supplementary_data.xls, 3406K  Click here for file
Genes (87): ABR, ACOT2, AHNAK, ARL8A, ATN1, ATP2B1, ATP4A, AZU1, B3GNT7, BACE1, BLTP1, CALM1, CAND2, CCDC183, CIC, CLIP4, CPN2, DHRSX, ELAVL4, ENTPD5, FBXO24, FGF12, FOLR2, GALNT4, GJA5, GLCE, GMPR2, GTF3A, GUSB, H4C2, HEXA, HGFAC, HMGB1, HNRNPA3, IL13RA2, KDM3B, KIR2DL2, KLHL2, KRT6C, LAMP1, LCN1, LIMD1, LMO2, LMX1A, MCC, MERTK, MRRF, MRTFB, MYBL1, NFIA, NPLOC4, NRL, NRSN1, NSD2, NTNG2, NYX, ODR4, OR1L1, PACRG, PCDHB14, PMAIP1, PNMA1, POLR3E, PRRG2, RAB11FIP1, RAB2A, RASL12, RBPJL, RECQL, RHOT2, RUNDC1, SKIC3, SLC25A24, SLC9D1, SSR3, STARD3NL, TDRD7, TEAD4, TGFB1, TLE4, TMEM184C, TRA2B, TRIM2, WFDC10A, YWHAB, ZFYVE9, ZNF268

Column: 1471-2164-14-110-S3.xls-Contextual_Gene_Set_Ref_Can-Unnamed_85
Caption: to immune systems, as the 10 most statistically significant annotations are listed in Table **3**  Additional file 3supplementary_data.xls, 3406K  Click here for file
Genes (79): ABRA, AGMAT, ALG5, AMPD2, ANGPT4, APLP2, AURKA, B3GALT4, BAZ1A, BBS7, BCO2, BMP6, BSG, C14orf93, C1QTNF5, CACNA2D4, CBFA2T3, CD27, CLIC4, CYB5R4, DCC, DLGAP3, DPYSL4, ERLEC1, ERMN, FARP1, GIPR, GLUD2, GRIA3, GRK5, GSTP1, HIGD1A, IL18, IL6ST, KCNE2, KNTC1, MED19, MIS18BP1, MMRN2, MOGAT2, MTF1, NUP37, OXCT1, PIERCE2, PIGQ, PLAAT2, PMAIP1, RAC1, RAMP3, RFK, RGS6, RHOH, RMI1, RYK, SERPIND1, SH3BP5, SIGLEC9, SLC13A3, SLC1A4, SLC22A23, SLC33A1, SMARCE1, SPACA4, SPAST, SPATS2L, SPSB4, SRSF2, TFG, TRADD, TULP4, U2AF2, UBE2J2, UPF3B, USP2, WHRN, WRNIP1, ZNF25, ZNF384, ZZEF1

Column: 1471-2164-14-110-S3.xls-Contextual_Gene_Set_Ref_Can-Unnamed_86
Caption: to immune systems, as the 10 most statistically significant annotations are listed in Table **3**  Additional file 3supplementary_data.xls, 3406K  Click here for file
Genes (86): ABCA8, ADGRB3, AKAP9, ANKHD1, ARFGAP2, ARL5A, ATOH7, BRD4, BTAF1, CACNA1I, CAMK1G, CCDC6, CDCA8, CEBPE, CEND1, CENPC, CEP68, CETN2, CHCHD4, CHCHD6, COL19A1, COL8A2, CPEB3, CRYZ, CSNK2B, CYCS, DBI, DCK, DGAT1, DPYD, DTWD1, EPHB6, ETS1, EXO1, FERRY3, HES6, HOXD12, IL26, KHNYN, KIF20A, KIF3C, LIN37, MARS2, MC1R, MEF2A, MT1B, MTHFD2L, NCKAP1L, NRSN1, NUP153, OR2T5, OSBPL6, PARD3, PCDHB10, PFDN2, PIGV, PLB1, PNMA6A, POLR1D, PROX1, PSMA6, R3HDM4, RANBP1, RNF122, RP2, SAXO6, SERPINA9, SLC35G5, SNX1, SOWAHC, SPINT2, SPNS1, SRSF7, SSTR1, STAT5A, SUV39H1, TACR1, TAS2R13, TMEM18, TRH, TULP1, UTY, ZNF225, ZNF268, ZNF45, ZNF615

Column: 1471-2164-14-110-S3.xls-Contextual_Gene_Set_Ref_Can-Unnamed_87
Caption: to immune systems, as the 10 most statistically significant annotations are listed in Table **3**  Additional file 3supplementary_data.xls, 3406K  Click here for file
Genes (78): ANXA7, AOC2, APH1B, ASS1, BLOC1S1, BNIP2, CACNB3, CCDC183, CHI3L1, CIPC, CNOT10, CPXM1, CR1, CUL7, DESI2, DEXI, DNAJC19, DUSP21, EDIL3, EGF, EGLN3, EIF5B, ERMN, ERO1B, EXO1, F13A1, FBXO36, FDX1, FLT3LG, GABRR2, GATA1, GIP, GNAT2, GNG3, HNRNPM, HYPK, IFITM3, ITGB1BP2, KCNJ2, KCNK1, KIF20A, KRT15, MAPK1, MRGPRF, NBEA, NDUFC2, NET1, NOTCH3, NUP37, OR4K15, PECAM1, PLAUR, POLE, PRX, PSME4, RAD50, RAI1, RDM1, RINT1, RPS6KB1, RXYLT1, S1PR2, SFXN1, SHMT1, SLC2A5, SLC39A1, SLC9A6, SORD, SPEG, TAPBPL, THG1L, TVP23B, UBB, VN1R3, YME1L1, ZNF268, ZNF337, ZNF395

Column: 1471-2164-14-110-S3.xls-Contextual_Gene_Set_Ref_Can-Unnamed_88
Caption: to immune systems, as the 10 most statistically significant annotations are listed in Table **3**  Additional file 3supplementary_data.xls, 3406K  Click here for file
Genes (86): ABCA2, ATP6V0A1, C1QC, CD109, CELF4, CLEC2D, CLIC3, CMTM3, COL4A4, CTDSP1, DAPK3, DCC, DERPC, DGCR6L, DLGAP2, DMRT3, DNAJC1, DRC9, EDNRA, ENO1, ERG28, FAM120A, FBXO46, FGFR3, FOXA1, FOXP2, GAPDH, GPRC5A, H2BC13, HCST, HOXB3, HTR3C, ICE2, ILF3, KIAA1549, KIF20A, KNTC1, KYAT1, LACTB2, LHX2, LOXL2, LTBP4, MAPK1, MFAP3, MMP16, NAGS, NFASC, NLN, NOX1, NPSR1, NR3C2, NRG1, OR2T2, OR2Z1, OR5AP2, OTOS, PEA15, PGRMC1, PHF13, PLEKHG3, POF1B, PPP1R16A, PPP1R2C, PRIM1, PRKG1, RAG1, RPRD1A, RPS8, SP2, TGM4, TIE1, TMEM14B, U2AF2, UBC, UBXN6, UMODL1, VAMP2, WFIKKN2, WFS1, WIPI1, XCR1, XIAP, ZDHHC22, ZNF23, ZNF280D, ZNF350

Column: 1471-2164-14-110-S3.xls-Contextual_Gene_Set_Ref_Can-Unnamed_89
Caption: to immune systems, as the 10 most statistically significant annotations are listed in Table **3**  Additional file 3supplementary_data.xls, 3406K  Click here for file
Genes (87): ABCC2, APOL4, ARHGAP33, ARL9, ATP1B3, C1GALT1C1, CA12, CAPN9, CCL7, CELF1, CEND1, CHAD, COX5A, CYP26B1, ELL2, EPHA5, EPS8L2, FGF14, FMO2, FRAT1, GIMAP6, GNG12, GOLGA4, HACD1, HAS3, HYOU1, IL4, ITM2C, KCNC2, KCNE1, KIF20A, KLHL25, LIN9, MAOB, MAP4, MAT2B, MIS18BP1, MKRN1, MOBP, NOTCH2, NR2E1, NT5DC1, OR9A4, OSBPL5, OSGEPL1, PABPC4, PAK1IP1, PCP4, PDCL, PDXP, PNKD, PRSS12, PTPRB, PUS3, RAD50, RGMB, RHOH, RMI1, RNF213, RPL10L, SEPSECS, SLC23A1, SLC25A2, SMAP1, SMARCAD1, SNPH, SPINK13, SRSF1, SRSF6, SSR1, ST3GAL6, STK17A, SYNGR1, TH, THBS4, TICAM1, TIMM8B, TMEM123, TNF, TPPP, TRUB1, UCHL5, WNT8A, YIPF1, ZBTB4, ZKSCAN7, ZMIZ1

Column: 1471-2164-14-110-S3.xls-Contextual_Gene_Set_Ref_Can-Unnamed_90
Caption: to immune systems, as the 10 most statistically significant annotations are listed in Table **3**  Additional file 3supplementary_data.xls, 3406K  Click here for file
Genes (86): ABCA13, ACSL6, ADAM28, ARHGEF18, BIK, BMPER, C20orf141, CADM3, CBR4, CCNB3, CD55, CD96, CDH5, COX7A2L, CPEB3, CYB5R1, CYTIP, DAG1, DHRS7, DMC1, DTWD1, DYSF, EXO1, FERRY3, FLT3LG, GAL3ST1, GALNT8, GGPS1, GRK1, HID1, HNRNPAB, HOMER1, HR, HSF4, HSPA13, INCENP, ING5, IQCE, ISL1, LEFTY2, LGI3, LMNB2, LRCH3, MAFK, MAPKAPK3, MMP23B, MSL3, MTMR2, NPFFR1, NR0B2, OLFM3, OR2AE1, OXSR1, PCP4, PHTF1, PICALM, POU1F1, PPBP, PPP4R2, PRKAA2, RAB2A, RAD50, RGS6, RMI1, RPS9, SCN8A, SDC1, SDCBP, SLC35F3, SORD, SOX8, THAP4, TMEM184B, TNFRSF21, TOX3, TREM2, TRIM8, TSPAN14, TULP3, VAMP4, WFDC11, WFIKKN2, ZFP28, ZKSCAN7, ZNF235, ZNF280B

Column: 1471-2164-14-110-S3.xls-Contextual_Gene_Set_Ref_Can-Unnamed_91
Caption: to immune systems, as the 10 most statistically significant annotations are listed in Table **3**  Additional file 3supplementary_data.xls, 3406K  Click here for file
Genes (84): ADAMTS14, AKT1S1, ALG3, ARG2, BRCA1, BZW1, CANX, CCNL1, CD1A, CD55, CDC6, CDCP1, CHAF1B, CSN2, CUL3, CYP7B1, DCAF4, EEF1A1, ELAC1, EMID1, EXO1, FAXDC2, FEM1C, FLAD1, GALNT13, GHSR, GIMAP5, GJB2, H1-2, HERC2, HSBP1, HSPA9, JADE2, JPH3, KIF20A, KLHL6, KLRC2, KNTC1, LAMC1, LSM5, MAPKAP1, MBTD1, MFF, MNX1, MPRIP, NAT1, NLN, NOXO1, PBLD, PCK2, PDIK1L, PHIP, PLEKHM1, PNKD, POFUT2, POLR3F, PPFIA1, PPP1R2C, PSD3, PTPN7, RAB3C, RAD50, RAPH1, RFK, RPS6KB1, SCAP, SCD, SFRP2, SIRPA, SLC25A26, SMIM29, SNRNP35, SNX24, SPP2, SRSF9, ST3GAL6, STK17A, TRPM8, TUSC2, UBQLN1, USP4, UTRN, ZAN, ZNF615

Column: 1471-2164-14-110-S3.xls-Contextual_Gene_Set_Ref_Can-Unnamed_92
Caption: to immune systems, as the 10 most statistically significant annotations are listed in Table **3**  Additional file 3supplementary_data.xls, 3406K  Click here for file
Genes (78): ABCA2, AFP, ARSJ, ASCC1, B3GAT1, BRMS1L, BTNL9, BTRC, C7orf33, CDH18, CHST5, CNN3, CSHL1, CTSH, DGAT2, DNAH1, DYM, EIF2AK3, EXO1, GALNT17, GAS2, GLMN, GNA13, GNAI1, GPLD1, H4C2, HDAC1, HEG1, HID1, HIGD1B, HPSE2, IER3, KIF20A, LHX2, LYN, MAPK15, MAX, MLKL, MYL6, NDUFA9, NR1H4, PAK1IP1, PDE1A, PGLYRP2, PHAX, PITHD1, PJA2, PLA2G4A, PLXNA1, PPP2R5B, PRLR, PRPF19, RAD50, REC8, RFXANK, RGR, RTP1, SACM1L, SLC14A2, SLC25A11, SLC2A12, SLC66A3, SLF1, SNX3, SORBS3, SSR2, ST3GAL6, STAT5B, SULT1C3, SUZ12, TDRD3, TFG, TMC6, TPX2, TRARG1, VDAC1, WDFY1, ZNF280C

Column: 1471-2164-14-110-S3.xls-Contextual_Gene_Set_Ref_Can-Unnamed_93
Caption: to immune systems, as the 10 most statistically significant annotations are listed in Table **3**  Additional file 3supplementary_data.xls, 3406K  Click here for file
Genes (82): ABCB9, AGO4, APOA4, ATP6V1H, BCLAF1, C7, CACNA1B, CELF3, CHRNA10, CHST8, CLEC4M, CNGB1, CNOT12, COA3, CST5, CYP4A11, DDX31, DKK3, DUSP12, EIF5, ELMOD2, GLIS2, GRAP, GSDME, IL2, ITGAL, KCNH5, KCNK4, KCNN1, KCNS3, KIAA0040, KISS1R, KRT26, LGI2, MAN1C1, MLST8, MOB1B, MPP4, MTHFD2L, MYBL1, MYOG, NAP1L1, NIT2, NOC3L, NPR1, NRXN3, NT5C3A, NUB1, NUDT16L1, OR2H1, OR2T2, OR7A17, PCBP3, PCSK2, PDE4B, PRAC1, PSMB3, RAD50, RB1CC1, RHOH, S100A11, SELENOM, SF1, SLC26A4, SLC2A13, SLC37A1, SLC9D1, SPANXA1, SRSF9, STK38L, TMEM131L, TMEM14A, TOR1AIP1, TSSK6, TXN, UBXN6, UCK1, USP49, VEPH1, WDR87, ZBTB24, ZNF45

Column: 1471-2164-14-110-S3.xls-Contextual_Gene_Set_Ref_Can-Unnamed_94
Caption: to immune systems, as the 10 most statistically significant annotations are listed in Table **3**  Additional file 3supplementary_data.xls, 3406K  Click here for file
Genes (77): ABCC2, APOBEC3A, ATF2, ATIC, BAD, BAGE, BRCA1, CACNA1G, CDX2, CMPK1, COG2, COX5A, CSE1L, CTSS, CYFIP2, DR1, DSTYK, DYNLT1, EEF1A2, EMD, EXO1, FAM53B, FARSB, FCGR1A, FERMT1, FGFR1OP2, FOXA1, FZD3, GPR4, GRIK3, HAS2, HPS3, HSPA6, HUS1B, IL38, INPP5J, IQCB1, ITGA2B, KATNA1, KLHL25, KNTC1, LFNG, MATN2, MEIS1, MIB2, MICAL3, MPPED1, MRM2, MRPL19, MTHFD2L, NOC3L, NPL, OR9A4, PDE7B, PDLIM7, PKP3, PLCXD1, PRKAR1A, PRPF39, PTPRH, RBMY1B, REEP6, RPL30, RTCB, SCAMP2, SCN10A, SHISA5, SNAPC4, TBP, TNFRSF13C, TOB1, TSC22D4, UBR2, UCHL5, WNT8B, ZAP70, ZNF473

Column: 1471-2164-14-110-S3.xls-Contextual_Gene_Set_Ref_Can-Unnamed_95
Caption: to immune systems, as the 10 most statistically significant annotations are listed in Table **3**  Additional file 3supplementary_data.xls, 3406K  Click here for file
Genes (82): ABCA4, ACY3, ADAMTS16, ADNP, AKR1C8, ANAPC7, APOF, APOL2, ARMCX3, CLIC1, CSRP1, CSRP2, CTNNAL1, CUL5, DAD1, DLGAP2, DMTF1, DNAJC10, DPM1, DTNBP1, EIF2B4, ETS1, EVI2A, FBXO4, FGD3, FHL3, GALNT8, GPATCH4, GSTA4, GSTT1, H1-0, IFI27L2, IGDCC4, IRAG2, IRX1, KIF20A, KISS1R, KLRF1, KNTC1, KRT3, KRTAP19-1, LAX1, LMOD3, LRRIQ1, MNT, MYH14, MYL6, NDUFA9, NUP37, OLFML2A, PLEKHM1, PLGLB1, PLK4, POFUT3, POGZ, PYCR1, RAB2A, RABEP2, RBCK1, RGS16, RHEB, RHOA, RPL14, RPL15, RPL29, RUVBL1, SDR42E1, SH3YL1, SHC3, SIRPD, SPATA9, SREK1, SRSF8, STAU1, TAL1, TBX2, TSBP1, UNC93B1, USE1, WDR47, ZC3H4, ZNF268

Column: 1471-2164-14-110-S3.xls-Contextual_Gene_Set_Ref_Can-Unnamed_96
Caption: to immune systems, as the 10 most statistically significant annotations are listed in Table **3**  Additional file 3supplementary_data.xls, 3406K  Click here for file
Genes (81): ADAM2, ALPI, ARNT, ATP13A1, BEND7, BTBD6, CCT8L2, CDCA8, CENPA, CHMP4B, CLK3, CLRN1, CPEB3, DEFA3, EIF1B, EIF2B2, EIF3G, EIF4B, ENPP6, ERLEC1, FURIN, GALNT12, GAS2L1, GDI1, GRIK3, HERPUD1, HMGB3, HOXD12, HSPA2, IFT20, INIP, IRX1, ITGB1BP2, KAT7, KCTD8, KIF12, KLF11, KLRB1, LDHAL6A, LRPPRC, LY96, MAML3, MBTD1, MPP2, MTDH, MYO5A, MYPN, NOB1, NPB, NR2E3, OR2G3, ORC1, ORC2, PAFAH2, PARVG, PDE4DIP, PLEKHA6, PTGER3, PTGR3, PUM1, RARA, RASGRP2, RDX, RHEBL1, RILP, RNF217, SLC17A5, SNX16, SPATA25, SPINK6, SPON1, SREK1, ST3GAL6, SYT5, TMIGD3, TP53BP2, TSN, UPK1A, UQCC2, ZGPAT, ZNF268

Column: 1471-2164-14-110-S3.xls-Contextual_Gene_Set_Ref_Can-Unnamed_97
Caption: to immune systems, as the 10 most statistically significant annotations are listed in Table **3**  Additional file 3supplementary_data.xls, 3406K  Click here for file
Genes (73): ADK, AGAP2, APOC3, ATG5, ATP8B2, CEBPZ, CHRNA10, CMTM4, CRIP1, CSF2RA, CTRL, CYP26C1, DEAF1, DPYD, E2F4, ELL, ENPP6, EXO1, FADD, FFAR2, GABARAPL2, GNAT1, GPSM3, GREB1, GRIN1, GSTA4, HOOK2, ITGA8, KCNG4, KCNQ2, LAMP1, LCE1C, MAN2A2, MCCC2, MIMS2, NEFM, NEUROG1, NHLH1, ORC3, PITHD1, PLTP, POLRMT, PRAC1, PRLR, PRM2, PROZ, QTMAN, RABEPK, RDM1, RHOH, RHPN1, RNF138, RPL29, RPS24, SEZ6, SEZ6L2, SIGLEC7, SLC6A11, SLCO1A2, SMAD6, SNX13, SPCS1, SUSD3, TGFB1I1, TMX4, TNFRSF6B, VIPR1, YTHDF1, YWHAB, ZCWPW1, ZFP36L1, ZNF268, ZNF451

Column: 1471-2164-14-110-S3.xls-Contextual_Gene_Set_Ref_Can-Unnamed_98
Caption: to immune systems, as the 10 most statistically significant annotations are listed in Table **3**  Additional file 3supplementary_data.xls, 3406K  Click here for file
Genes (79): ABCA5, ARID4A, ARSJ, ATAD2, ATP1B4, BNIP3L, CCNL1, CEP15, CETN1, CLEC14A, COQ7, CRYBG2, DGCR8, DICER1, DUSP9, ENPEP, ENTREP3, EXOC5, EXOSC3, FADD, FBXO27, FBXO28, GPR15LG, GREB1, HIPK2, HSD11B1L, IDH1, IL38, ITGA11, KIF11, KLF1, KLK13, KLK2, KLRF1, KNTC1, LAG3, LRRFIP1, MAN2C1, MAP4, MARK3, MGAT5, MMRN2, MRPL1, MUC7, MYBL1, MYC, NSL1, OGG1, OR1J4, OSBPL5, PIGH, PIGX, PIGZ, PLK4, PRKCI, PTPRM, RAB2B, RBPJ, RFC2, RP1, RPL18A, RSPH1, RUNDC3A, SAR1A, SAXO1, SCN9A, SLC25A27, SPINK13, SRRM2, SYT5, TAS2R19, TRIB2, TULP4, TXN, UBE2D2, UPP1, VPS29, YWHAG, ZFYVE9

Column: 1471-2164-14-110-S3.xls-Contextual_Gene_Set_Ref_Can-Unnamed_99
Caption: to immune systems, as the 10 most statistically significant annotations are listed in Table **3**  Additional file 3supplementary_data.xls, 3406K  Click here for file
Genes (80): ABHD1, ADORA2B, AFF1, AIFM1, ARF1, ARPC4, ASB17, ATOSB, B4GALT3, CAMKK2, CCDC59, CENPQ, CFAP45, COG7, CRKL, CSTB, CYP4V2, DDX18, DDX47, DUSP12, DUSP22, EGFL7, EXO1, FBXO34, FBXO9, FEN1, FGD1, FGR, FOXD4L1, GALNT2, GCLM, GHRHR, GIMAP2, GLYAT, H2BC1, HSF2BP, IRF6, ITM2C, KCNH6, KCNJ10, KCNK4, KLHDC9, KLK2, KLK3, KRT3, MIMS1, MOGAT2, MRS2, MYADM, NDRG1, NEURL1, OR2G3, PABPC3, PAK6, PCDH17, PDCL2, PLA2G4A, PLXNA1, POGZ, PPM1K, PPP1R17, PTN, RAB26, RELCH, RPL30, SCRT1, SH3BGRL, SIRT2, SLC25A32, SLC35A4, SNAPIN, SRI, SYTL2, TLN2, TMED10, WDFY1, ZBTB7B, ZNF175, ZNF536, ZNF589

Column: 1471-2164-14-110-S3.xls-Contextual_Gene_Set_Ref_Can-Unnamed_100
Caption: to immune systems, as the 10 most statistically significant annotations are listed in Table **3**  Additional file 3supplementary_data.xls, 3406K  Click here for file
Genes (62): ACAP3, ACVRL1, ASRGL1, ATP6V1E2, B3GALT6, C1D, CAPS2, CCDC50, CCNA2, CHAMP1, CMC2, CNOT8, COQ2, CPQ, CSF3, CTAGE1, CYP2D6, DIRAS2, DYRK3, ELMO3, EPSTI1, EXO1, GATA5, GNPTG, HMCES, HMGN5, IPO7, KIAA0232, LCN1, LYVE1, MARVELD1, NOXO1, OR51L1, PADI2, PCBP3, PCLO, PDE9A, PEMT, POLE4, POLR2L, PPP1R26, PRKG1, PUM1, RHOH, RPS27, RPS5, SERGEF, SIGLEC5, SLC22A1, SLC28A3, SLCO6A1, SNTA1, SPATA25, SPSB4, STX17, SUMO3, THOC5, TMCC1, TRAPPC10, UNC50, VPS37C, ZNF462

Column: 1471-2164-14-110-S3.xls-Contextual_Gene_Set_Ref_Can-Unnamed_101
Caption: to immune systems, as the 10 most statistically significant annotations are listed in Table **3**  Additional file 3supplementary_data.xls, 3406K  Click here for file
Genes (71): ADGRF5, AFDN, AKIP1, ARL6IP1, ATN1, BCL7B, C22orf23, C2CD5, CA8, CD5, CDC42EP2, CETN1, CGB2, CPXM1, CRKL, CRYGN, CTAGE1, ENPP5, EPHA5, EXO1, FYB1, FZD4, GK, IFT88, IRAK4, KCNH8, KCNIP4, LIN7C, LTBR, LYN, MAGEA10, MAP10, MCC, MDM2, MEGF8, MEOX2, MIER1, MTDH, MYBL1, NPEPPS, OR5B17, PCDH17, PDE10A, PDGFA, PFDN2, PLAAT5, PPP1CB, PPP2CB, PRAC1, PSMB1, RAB19, SERPINA6, SERPIND1, SHPK, SLC25A37, SLC36A2, SREK1, SRSF3, ST3GAL6, SUMO3, TAFA5, TAGLN2, TBC1D14, TBC1D5, TRIM36, TSPAN17, UQCC2, USP11, WEE1, ZNF236, ZNF486

Column: 1471-2164-14-110-S3.xls-Contextual_Gene_Set_Ref_Can-Unnamed_102
Caption: to immune systems, as the 10 most statistically significant annotations are listed in Table **3**  Additional file 3supplementary_data.xls, 3406K  Click here for file
Genes (74): A4GALT, ACHE, ADRB2, ALDH3A1, ALG2, ANGPT4, ANKRD22, ATOH8, BCR, BTBD6, CASKIN2, CCIN, CRYL1, DAZAP2, E4F1, ECT2, EDA2R, ELAVL3, FAM9C, GJB3, GNA15, GPR82, GPX2, GRP, GSTM3, HDHD2, ITPA, KCNG3, KCNK6, KLF12, LAD1, LARP4B, LIMD1, MAGED2, MEGF8, MMP8, MYBL1, NAPA, NCOR1, NEFL, OR51B4, PDCD5, PMAIP1, POLR3F, PPM1E, PRSS50, PSMD2, RASA2, RNPEP, RPL23, RPL7A, RPS27L, SLC39A6, SLC6A11, SON, SPEF1, SPPL2B, SPSB2, SRSF5, TACR2, TCIRG1, TEX15, TGOLN2, TM4SF1, TP53I11, TSBP1, TTC8, UACA, UBE2D4, ZBTB45, ZEB2, ZNF552, ZNF675, ZUP1

Column: 1471-2164-14-110-S3.xls-Contextual_Gene_Set_Ref_Can-Unnamed_103
Caption: to immune systems, as the 10 most statistically significant annotations are listed in Table **3**  Additional file 3supplementary_data.xls, 3406K  Click here for file
Genes (80): ABHD6, ABI2, ACTRT1, AGFG1, APAF1, APEX2, ATP8B2, BRCA1, CASQ1, CCDC85B, CCNG2, CDC73, CDX4, CELF3, CENPE, CENPQ, CEPT1, CGB1, COL8A2, CPO, CST3, DACH1, DENND5A, DNPH1, ELF2, ERAP2, FAT2, FGF10, G3BP2, GATA4, GHDC, GOLIM4, GOLPH3, GPBAR1, GTPBP6, HIP1, HR, HUWE1, INHBE, KIF2B, KIF2C, KLK11, LAMP2, LCP2, LDB1, LRMDA, MORC1, MS4A3, NDRG2, NDUFB6, NETO1, NMBR, NOC3L, OPRM1, PCDHB16, PGM1, PPFIA1, PRKAB1, PSMD13, RAB3C, RAPGEF2, RCC1, RHOT1, RPUSD1, RUVBL2, S1PR5, SDR9C7, SEZ6L2, SHISA4, SLC30A3, SPNS1, SSX3, STAB1, SULT2A1, TMCC1, TRIM41, TRIM46, YWHAG, ZNF19, ZNF222

Column: 1471-2164-14-110-S3.xls-Contextual_Gene_Set_Ref_Can-Unnamed_104
Caption: to immune systems, as the 10 most statistically significant annotations are listed in Table **3**  Additional file 3supplementary_data.xls, 3406K  Click here for file
Genes (68): ABCA2, AFF1, ARFIP2, ARID4A, ATP5MC3, BTK, CCDC186, CD68, CNOT3, CTSH, CYP7B1, DDX18, DHRS3, DLGAP2, FAR2, FUCA2, GAPDHS, GSTA4, HDAC5, HK2, IFITM1, IGF2BP2, IRS1, KCNH3, KIF25, KIF5C, MAGI1, MANEA, MRPS18B, MRTFB, MXI1, MYBL1, NAP1L1, NPBWR1, NSMCE3, NTAN1, PAF1, PAK1IP1, PITPNC1, PKD1, PKNOX2, PNMA1, PRC1, PSMB3, R3HDML, RABL3, RASGRP1, RPL32, RPS6, SACS, SLC16A14, SLC35D1, ST3GAL6, TBC1D10A, TFB2M, TNFAIP3, TNPO2, TREML1, TUT7, UBE2N, UCN3, UNC119, WNT10B, ZCCHC24, ZNF101, ZNF107, ZNF213, ZNF337

Column: 1471-2164-14-110-S3.xls-Contextual_Gene_Set_Ref_Can-Unnamed_105
Caption: to immune systems, as the 10 most statistically significant annotations are listed in Table **3**  Additional file 3supplementary_data.xls, 3406K  Click here for file
Genes (69): A4GALT, BNIP1, CACNB2, CCNB3, CHST7, CIB2, CMTM4, COASY, COLGALT1, CPNE5, CRKL, DNAJB8, DNASE2B, ECM2, ELAVL3, EXO1, FASTK, FBXL12, FBXL4, FCN2, G3BP1, GKAP1, GNAS, GRIN1, HARS2, IKZF1, IL1B, IL36B, KLF6, LDLRAD4, LRP5, LSM2, MAN1C1, MAPK1, MTDH, MTHFD2, NAALADL1, NGFR, NPC1, P2RY13, PAPSS2, PDE7B, PFKFB1, PGLYRP2, PHC2, PLAG1, PSMA2, PSTK, RABGEF1, RAPGEF1, RIBC1, RRS1, SEL1L, SLC22A23, SPART, SREK1, TARP, TBC1D19, TEX2, TMX4, TPH2, TRIP11, TUB, TULP4, UGT2A1, VCL, ZIM3, ZNF25, ZNF429

Column: 1471-2164-14-110-S3.xls-Contextual_Gene_Set_Ref_Can-Unnamed_106
Caption: to immune systems, as the 10 most statistically significant annotations are listed in Table **3**  Additional file 3supplementary_data.xls, 3406K  Click here for file
Genes (75): ABCC6, ALDH7A1, ARHGAP6, ARL5A, ATP5F1C, BAAT, C1R, C7orf25, CACNG7, CD163L1, CD248, CD96, CDK4, CHCHD5, CLEC1B, CLSPN, CYP2R1, DDX39A, DELE1, DUS4L, EIF3E, ELF5, FBXO36, FGF8, FMR1, GPR17, GYG2, H4C12, HGFAC, HOXD3, KNTC1, LARGE2, LCE1C, LRRC41, MAGEB1, MCU, MDH1, METAP2, MORN5, MREG, MTDH, NOL3, NOTCH2, NRXN2, OR2T2, P2RY13, PBXIP1, PNKD, RAB3D, RBBP6, RCBTB1, RELCH, RNF115, RNF130, RUVBL1, SEMG2, SLCO1A2, SMPD2, STX1B, TACC2, TCEAL8, TFAP2D, TMEM200A, TMX4, TOX, TREX2, UBE2K, USP47, VPS18, WEE1, WNT1, YWHAG, ZDHHC17, ZFP82, ZFR

Column: 1471-2164-14-110-S3.xls-Contextual_Gene_Set_Ref_Can-Unnamed_107
Caption: to immune systems, as the 10 most statistically significant annotations are listed in Table **3**  Additional file 3supplementary_data.xls, 3406K  Click here for file
Genes (67): ACBD3, ADAMTS6, AHSA1, ANAPC10, ANXA7, ARHGAP8, ARID1A, BNIP3L, BRDT, CACNA1D, CD180, CDKN1B, CENPE, CIART, CLEC2D, CSNK2A1, CWF19L1, CYP27A1, DAPK3, EEF1B2, ERBB4, EXO1, FANCF, FOXP2, GATA1, GIP, GPR35, GSE1, HS6ST1, JAK3, KCNQ2, LCA5L, LDB1, LMAN1L, MBD3L1, MIB2, NEK7, NFATC1, NRTN, NSMF, OR4F6, OR5P3, OXR1, PGK2, PLA2G4A, PLEKHA6, PPP2R1A, PPP2R3C, PUM1, R3HDML, RGS17, RIPK1, RNF123, ROPN1L, RPS3, SERPIND1, SERPINI1, SLC30A7, SLC67A1, STARD3NL, STX1B, SULT1E1, TM6SF1, TNFRSF11B, TULP4, ZBTB1, ZGPAT

Column: 1471-2164-14-110-S3.xls-Contextual_Gene_Set_Ref_Can-Unnamed_108
Caption: to immune systems, as the 10 most statistically significant annotations are listed in Table **3**  Additional file 3supplementary_data.xls, 3406K  Click here for file
Genes (76): AP1B1, ARID1B, ASB10, B3GNT4, BMPER, CABP1, CAV1, CCNB3, CD200R1, CD70, CEND1, CENPH, CFAP43, CFAP70, CREB3L2, CYTH3, DMD, DPF3, EBI3, EIF2B4, EIF3F, FBXW4, FGD1, FGF11, FUS, GALK1, H3C6, HOXD11, KCNH3, KCNH8, KIRREL1, LDHC, LRFN5, MAGEE1, MAP1LC3B, MAP2, MAPK1, MAPKAPK2, MS4A1, MYL6, NAE1, NFRKB, NRCAM, OPHN1, OR4M2, OR56B4, PAFAH2, PAX4, POLR1G, POU4F3, PRIM1, PURB, RCN2, REXO4, RHOH, RNF39, RPS15A, RPS7, RRM2B, SMPD2, SPANXC, SPTAN1, SRSF8, ST3GAL6, ST6GALNAC5, STX1B, TAS2R38, TCERG1, THG1L, TP53RK, XAGE2, XIAP, ZIC4, ZNF222, ZNF43, ZNF615
